Paper: PMC11802768
Source: Rummagene, which extracts columns of genes from supplementary tables. Genes are given as human symbols even where the study used another organism, and not in the table's order.

Column: 41467_2024_Article_55129.nxml-Table_1-Gene_name
Genes (9): ACTA2, CAV1, EPCAM, FAP, MUC1, PDGFRB, PDPN, THY1, VIM
